Paper: PMC11234695
Gene lists read by software from the paper's tables and supplementary files (Rummagene). Names were converted to human gene symbols, whatever the organism studied; row order is not kept.

Column: 12711_2024_890_MOESM1_ESM.xlsx-S17-TF
Genes (301): ARNT2 ATF4 BACH1 BARHL1 BARHL2 BARX2 BHLHE40 BHLHE41 CDX1 CDX4 CENPB CLOCK CREB3L1 CTCF CTCFL DBP DLX5 DLX6 DRGX E2F6 EBF1 EBF3 EGR1 EGR2 EGR3 EGR4 EHF ELF1 ELF3 ELF5 ELK1 ELK4 ESR2 ESRRA ESRRB ETV1 ETV2 ETV4 ETV5 FERD3L FIGLA FOS FOSL2 FOXA1 FOXA2 FOXA3 FOXC1 FOXC2 FOXD1 FOXE1 FOXH1 FOXI1 FOXK1 FOXL1 FOXO4 FOXO6 FOXP1 FOXP3 GABPA GATA2 GATA3 GATA6 GLI2 GLI3 GMEB2 GRHL1 GRHL2 GSX2 HAND2 HES1 HLF HOXA10 HOXA13 HOXA2 HOXA7 HOXB13 HOXB2 HOXB3 HOXB4 HOXB6 HOXB8 HOXD13 HOXD3 HOXD4 HOXD8 HSF1 HSF2 HSF4 IKZF1 INSM1 IRF1 IRF2 ISX KLF10 KLF11 KLF14 KLF15 KLF16 KLF17 KLF2 KLF4 KLF5 KLF6 KLF9 LBX1 LEF1 LHX1 LHX5 LHX6 LHX9 MAX MAZ MEF2A MEF2B MEF2C MEF2D MEIS1 MEOX2 MGA MITF MLX MLXIPL MNT MNX1 MSANTD3 MSC MSX1 MYC MYCN MYF5 MYF6 MYOD1 MYOG NEUROD1 NFAT5 NFATC1 NFATC2 NFATC3 NFATC4 NFE2L1 NFIA NFIB NFIC NFIL3 NFIX NFKB1 NFKB2 NFYA NFYB NFYC NHLH1 NHLH2 NKX2-2 NKX2-3 NKX2-8 NKX6-1 NKX6-2 NKX6-3 NR1D2 NR1H4 NR2C1 NR2C2 NR2F1 NR4A2 NR5A1 NRF1 ONECUT1 OSR1 OSR2 OTX2 PDX1 PITX1 PKNOX2 PLAG1 PLAGL2 POU2F1 POU2F2 POU2F3 POU3F4 POU4F3 POU5F1 POU5F1B POU6F1 POU6F2 PPARD PRDM1 PRDM4 PROX1 PRRX1 PRRX2 RAX RBPJ REL RELA RELB RFX1 RFX2 RFX3 RFX4 RORA RORB RORC RREB1 RUNX1 RUNX3 RXRB RXRG SCRT1 SMAD3 SMAD5 SNAI1 SNAI2 SNAI3 SOHLH2 SOX10 SOX13 SOX14 SOX15 SOX18 SOX2 SOX4 SOX8 SOX9 SP1 SP2 SP3 SP4 SP8 SP9 SPIB SPIC SREBF1 SREBF2 SRY STAT1 STAT3 TBX1 TBX15 TBX20 TBX4 TBX5 TCF3 TCF4 TCF7 TCF7L1 TCF7L2 TEAD1 TEAD2 TEAD3 TEAD4 TEF TFAP2A TFAP2B TFAP2C TFAP4 TFCP2 TFDP1 TFE3 TFEB TGIF1 TGIF2 TGIF2LX TGIF2LY THAP1 THRB UNCX USF1 USF2 VAX1 VAX2 VDR VEZF1 VSX1 ZBTB12 ZBTB14 ZBTB18 ZBTB26 ZBTB6 ZBTB7A ZEB1 ZFP57 ZIC1 ZIC3 ZIC4 ZIC5 ZKSCAN1 ZKSCAN5 ZNF136 ZNF143 ZNF148 ZNF263 ZNF274 ZNF317 ZNF341 ZNF354C ZNF384 ZNF449 ZNF682 ZNF740 ZNF75D ZSCAN4
